Paper: PMC12690576
Gene lists read by software from the paper's tables and supplementary files (Rummagene). Names were converted to human gene symbols, whatever the organism studied; row order is not kept.

Column: bm5c01431_si_003.xlsx-Original_data-Gene; bm5c01431_si_003.xlsx-Location_of_phos_aa_in_peptide-is_3_mod_other_than_M; bm5c01431_si_003.xlsx-Phos_in_protein-Gene
Genes (8): PRSS1, KRT1, KRT85, KRT37, KRT9, KRT10, KRT2, CAT
